Paper: PMC7045575
Source: Rummagene, which extracts columns of genes from supplementary tables. Genes are given as human symbols even where the study used another organism, and not in the table's order.

Column: 12931_2020_Article_1274.nxml--Gene
Caption: In the present work, 61, 8**9**  The predicted transcription factors and the predicted sequences for miR-204-5p and the main hub genesmiR-204-5pDLG1RUNX1EPHB2MYCGDNF
Genes (5): DLG1, EPHB2, GDNF, MYC, RUNX1
